Paper: PMC4148931
Source: Rummagene, which extracts columns of genes from supplementary tables. Genes are given as human symbols even where the study used another organism, and not in the table's order.

Column: 12864_2014_6378_MOESM7_ESM.xlsx-miR-210_targets-Unnamed_3
Caption: program. A list of targets, along with their description, is given in Additional file **7**  Additional file 7: List of the predicted targets of miR-210-3p and differentially regulated novel miRs. The prediction was done using the program miRECORDS. (XLSX 144 KB)
Genes (806): ABCC1, ABCC5, ABCC6, ABHD14B, ABHD2, ABL1, ABL2, ABLIM2, ABTB1, ACADSB, ACP1, ACSF3, ACVR1B, ACVR2B, ADAMTS16, ADAMTS17, ADAMTS6, ADAR, ADARB1, ADCY1, ADCY7, ADGRA1, ADGRA2, AGL, AGMO, AGTRAP, AHI1, AIF1L, AIFM3, AKAP7, AKR1E2, AKT3, ALDH3B2, ALDH5A1, AMBN, ANAPC16, ANGPT1, ANK1, ANKFY1, ANKS1A, ANKS3, ANO2, ANOS1, ANTXR1, AP1S2, AP3S2, APBA2, APCDD1L, APLNR, APLP2, APOBEC3F, AQP4, ARHGAP17, ARHGAP19, ARHGAP35, ARHGEF10, ARHGEF11, ARHGEF17, ARMC1, ARSD, ASB13, ASPNAT, ATP11A, ATP11B, ATP2B3, ATP2B4, ATP6V0C, ATP6V1C1, ATP6V1C2, ATRN, ATXN1, AVPR1B, B3GALT5, B4GALT5, B4GALT7, BACE1, BAZ2B, BCAP29, BDKRB2, BDNF, BEND3, BICRA, BICRAL, BID, BMP7, BMP8B, BNC2, BSN, BTBD9, C11orf58, C19orf12, C1orf116, C1orf21, C2CD2, C3orf70, CA7, CACNA1A, CACNA1C, CACNA2D2, CACTIN, CALCOCO1, CAMK2N1, CAMTA1, CAPN5, CAPN6, CAPN9, CASP10, CASP8AP2, CBL, CBLN2, CCDC149, CCDC68, CCDC97, CCDC9B, CCKBR, CCNL2, CD22, CD276, CD59, CD80, CD8A, CD93, CD99L2, CDADC1, CDCA7L, CDK18, CDNF, CELF2, CEND1, CENPP, CFAP65, CFAP74, CHAD, CHM, CHRFAM7A, CHRM3, CHRNB1, CHST12, CILP, CLCC1, CLDN1, CLEC16A, CLIP2, CLN8, CMTM4, CNP, CNRIP1, CNTNAP5, COL4A2, CORO2B, COX10, COXFA4, CPEB2, CPEB3, CPLANE1, CPLX2, CPM, CPNE3, CR1, CREBBP, CREBRF, CREBZF, CRTC3, CS, CSF1, CSF2RB, CSNK1E, CSPP1, CTNS, CUL3, CYGB, CYP11B1, CYP20A1, DCAF5, DCLK1, DCTN1, DDA1, DENND6A, DERL1, DGCR2, DGKG, DHFR, DHX33, DIAPH2, DICER1, DIO2, DIRAS1, DLGAP4, DLX1, DNAJB6, DNAJC6, DPYSL5, DRD5, DSC2, DSC3, DSG1, DSTYK, DTX1, DUSP3, DYRK2, E2F3, EEF1AKMT2, EEF2K, EEPD1, EFHC2, EFNA3, EGF, EGR3, EHD2, EIF1AX, ELAC2, ELAVL1, ELAVL3, ELFN2, ELOVL6, ENOX2, EPB41, EPB41L1, EPB41L4A, EPB41L5, EPDR1, EPHA3, EPHB2, ERGIC1, ESCO2, ETV1, EYA1, F7, FAM133B, FAM13A, FAM167A, FAM89B, FANCE, FANCF, FBN2, FBXL17, FBXO28, FBXO41, FBXW2, FCHSD2, FGA, FGD1, FGF5, FGFRL1, FKBP9, FLNC, FOXE1, FOXK1, FOXN3, FOXP1, FUNDC2, FUT9, G0S2, GABARAPL1, GABRB2, GAK, GALNT13, GALNT17, GATAD1, GBP4, GCC1, GCNT1, GEMIN8, GET4, GGNBP2, GID4, GIT2, GJC1, GLRA3, GLS, GLT1D1, GMEB2, GNAZ, GNG7, GNRHR, GOLGA1, GOPC, GPD1L, GPR17, GPR39, GPR88, GREB1, GRIA2, GRM6, GSC, GSE1, HAP1, HAPSTR1, HCN4, HDLBP, HECTD2, HELZ, HEMK2, HEPACAM, HGSNAT, HIF3A, HILPDA, HIVEP2, HMGA1, HMGCS1, HOXA1, HOXA3, HOXA9, HOXB9, HPCA, HS6ST3, HSPA12A, HTRA1, HTT, HYAL1, ICMT, ICOSLG, IGF1R, IGF2, IGF2BP3, IGFBP1, IGFBP3, IKZF1, INF2, INHBB, INPP5A, INPP5D, INSIG1, INSYN2A, ISCU, ITGB4, ITGB8, ITIH5, JADE2, JARID2, KAT6A, KCMF1, KCNN2, KCTD11, KCTD15, KCTD16, KIAA0513, KIAA0930, KIAA1549L, KIAA1755, KIF13B, KIF1A, KIF24, KIF3A, KIF5A, KLF12, KLF13, KLF9, KLHDC4, KLHL24, KLHL3, KLHL31, KLHL4, KLK7, KLRC4, KPNA1, KRAS, KRTAP11-1, KY, L2HGDH, LAIR1, LAMP1, LAMP5, LDAH, LDLRAD4, LEPROTL1, LHFPL4, LHPP, LHX6, LIN7C, LMAN1L, LONRF2, LPIN1, LRATD1, LRFN1, LRRC14, LRRC4, LRSAM1, LTO1, LUC7L3, LURAP1L, LYNX1, LZTFL1, MAB21L3, MACROH2A1, MAF, MAFK, MAGI2, MAML3, MAP3K2, MAP4K4, MAP6, MAP7D1, MAPK1, MAPK14, MARVELD3, MBP, MCEMP1, MCM4, MCM8, MDGA1, MED20, MEF2D, MEGF6, MEGF8, MEIS1, METTL13, MEX3D, MFAP3, MGLL, MGRN1, MICAL3, MID1IP1, MIER3, MIMS1, MLC1, MLLT1, MNT, MOB3B, MPEG1, MRM2, MRPL52, MRPS30, MTCH2, MTERF4, MTMR9, MTOR, MTX3, MUC4, MVB12B, MX1, MXD1, MXD4, MYADM, MYH11, MYLK4, MYO19, MYO5A, MYORG, MYRIP, MYT1L, NAA50, NALF1, NANOS1, NAP1L1, NAPEPLD, NAT14, NAV1, NAV2, NCAM1, NCAN, NEK5, NEMP1, NEUROD2, NFAT5, NFATC1, NFIC, NFIX, NHS, NICN1, NISCH, NKAIN2, NMNAT2, NOL12, NOX4, NPSR1, NPTX1, NR1D2, NRP2, NSD2, NSG1, NT5DC1, NTN4, NTRK2, NUP50, OBSCN, OLFML1, ONECUT2, OPA3, OPALIN, OSBPL2, OSBPL5, OTP, OTUB2, OTUD6B, OTULIN, OTX1, OVOL1, P2RY10, PALM2AKAP2, PANK1, PANX3, PAPOLA, PAPPA, PARM1, PCP4, PCSK2, PCSK7, PDX1, PDZD2, PDZD4, PECAM1, PEG10, PEX10, PEX2, PEX5L, PFKFB4, PHC3, PHF20L1, PI4KA, PICK1, PIGS, PITHD1, PLA2G2F, PLAG1, PLEKHG4B, PLEKHM1, PODN, POFUT2, POMT2, POPDC1, POU2AF1, POU2F2, PPARA, PPM1F, PPP1CB, PPP1R12B, PPP1R2, PPP1R3B, PPP2R2C, PPP3CA, PRDM8, PRDX2, PRELP, PREPL, PRICKLE2, PRIMA1, PRKAA1, PRKCA, PRKCI, PRKN, PRRG2, PRXL2B, PSAP, PSD3, PSG4, PSMD5, PSME3, PTBP1, PTBP3, PTGR3, PTK2B, PTPRS, PTS, PURB, PXDC1, QSER1, RAB22A, RAB27B, RAB31, RAB35, RAB36, RAB39B, RAB6B, RALGAPB, RAMAC, RAP2B, RAPGEF2, RASD2, RAVER2, RBFOX2, RBM33, RBM38, RBMS1, RCAN2, RCC2, RCVRN, RECK, RET, RGS4, RGS7, RHOBTB3, RHOQ, RNF212, RNF213, RNF7, ROR2, RPL22, RRP1B, RSU1, RTL6, RTL8B, RUFY1, RUNX1T1, RUNX2, RUNX3, RYBP, SAMD10, SDF2, SEC14L5, SEH1L, SEL1L, SELENON, SEMA4G, SEMA5A, SEMA5B, SEMA6A, SEMA6D, SERPINA3, SERTAD2, SETD2, SETD5, SETX, SGCD, SH2B3, SHANK2, SHB, SHE, SHISA5, SHROOM2, SIN3B, SIPA1L3, SLA, SLC15A1, SLC16A14, SLC22A3, SLC25A26, SLC26A9, SLC2A13, SLC31A1, SLC35D4, SLC35G1, SLC36A1, SLC38A1, SLC60A1, SLC6A1, SLC6A12, SLC6A20, SLC6A6, SLC6A7, SLC71A2, SLC7A2, SLC7A5, SLC8A3, SLC9A8, SLCO4C1, SLF2, SLITRK2, SLITRK5, SMAD5, SMCR8, SMG5, SMIM12, SMU1, SNAPC5, SNX16, SNX21, SNX27, SOAT1, SORBS1, SORBS2, SORCS2, SORCS3, SOX12, SP1, SPIRE1, SPO11, SPRED2, SPTBN4, SRF, SRGAP3, SRPX, SRSF6, SSTR1, SSX1, ST6GAL1, ST6GALNAC6, ST8SIA2, STAB1, STARD13, STARD3NL, STARD7, STAU2, STK24, STMN1, STX11, SUCO, SUFU, SUPT7L, SUZ12, SV2B, SYNE1, SYNGAP1, SYNJ1, TAC4, TACC1, TAF5L, TAL1, TANGO2, TBC1D24, TBC1D5, TCEANC2, TEX261, TFRC, TGFBR3, THBS2, TKFC, TLX1, TM2D2, TMBIM6, TMCC3, TMEM132D, TMEM184A, TMEM204, TMEM237, TNIP3, TNPO1, TNPO2, TNPO3, TOM1L2, TOR4A, TP53I11, TPD52, TPD52L2, TPGS2, TPM1, TPMT, TPST1, TRARG1, TREML2, TRIB1, TRIM44, TRIOBP, TRMT61A, TRPS1, TSPAN14, TSPAN18, TSPYL5, TSSK6, TTC13, TTC4, TTC9, TUT4, TVP23A, TYW5, UBASH3B, UBE2O, UBE4B, UBFD1, UNC45A, UPF1, USH2A, USP24, USP47, USP6, USP6NL, UTP25, UTRN, VAMP4, VEGFA, WDFY1, WDFY2, WDR38, WIPF1, WIPI2, XKR5, XXYLT1, YAF2, YBEY, YES1, YTHDF3, ZBTB40, ZBTB43, ZC3H4, ZDBF2, ZFAND3, ZFAT, ZFPM1, ZHX2, ZKSCAN1, ZMIZ1, ZMIZ2, ZNF148, ZNF202, ZNF227, ZNF260, ZNF274, ZNF343, ZNF407, ZNF418, ZNF445, ZNF449, ZNF462, ZNF512B, ZNF526, ZNF583, ZNF618, ZNF624, ZNF629, ZNF714, ZNF783, ZNF827, ZNRF1, ZRANB1, ZSCAN22, ZXDB

Column: 12864_2014_6378_MOESM7_ESM.xlsx-iithsa_15_targets-Target_gene
Genes (359): ABCA1, ABCA12, ABL1, ACBD5, ACTA1, ADA, ADAM17, ADAMTS5, ADAMTS6, ADD3, ADGRG4, ADGRL2, AGMO, AGO1, AHCYL2, AIDA, ALDH1A3, AMMECR1, ANK1, ANKRD12, ANKRD23, ANKRD49, ANKRD52, ANKS1B, AP3S2, APLP2, ARHGAP12, ARHGAP18, ARID5B, ARIH2, ARK2C, ARMCX6, ARNT2, ARPC5, ATP2B1, ATXN7L3, AXDND1, BACC1, BAG1, BAHD1, BAP1, BCKDHA, BCL2L1, BHLHE40, BMF, BRPF3, BSN, BTBD7, BTBD9, CA12, CABLES1, CACNA1E, CALM1, CALM3, CAMKV, CAP1, CASD1, CBARP, CCDC97, CCER1, CELF2, CERS6, CHIC1, CIC, CLEC16A, CLTC, COA5, COL4A1, COL7A1, COX7A2L, CPEB2, CPLX2, CPSF6, CREB5, CRK, CRKL, CTDSP2, CUL2, CYLD, DBX2, DCAF7, DCP2, DCTN5, DDN, DDX27, DENND4C, DNAJB4, DNM1L, DUSP2, DYRK1A, ECE1, EDEM1, EGR3, EIF5A2, ELL, ELMO1, ELOVL5, EMC8, ENAH, EPB41, EPC2, ERBB4, ERLIN1, EYA4, EZH1, FAM110D, FAM117B, FAM174B, FAM222B, FBXO21, FBXO33, FBXO44, FBXW11, FGD5, FGF13, FMOD, FN1, FRMD8, FUBP3, FURIN, FXR2, FYB2, FZD7, GADD45G, GARRE1, GATAD2B, GHR, GLT8D1, GOLPH3L, GPC3, GRIA1, GRIK2, GRN, GSTM3, GTPBP2, GXYLT1, HBP1, HELLS, HIC1, HMG20A, HNRNPA1, HNRNPK, HOOK1, HOXA11, HP1BP3, HSPG2, HSPH1, HTR7, HYOU1, IL17RD, ILRUN, ING1, IPPK, IRF2, ITGA10, ITGA6, JAK1, JKAMP, KANSL1, KCNC1, KCNMA1, KDM2A, KDM3A, KDM7A, KIAA1549, KIF1B, KIF5A, KPNA3, KRT86, LDLRAD4, LFNG, LIF, LIMK2, LIPA, LPAR2, LRIG1, LRP6, LRRC20, LRRC59, LTBP1, MACIR, MANEA, MAP2K6, MARCKSL1, MBD6, MET, MEX3C, MFHAS1, MGAT3, MIA3, MIDEAS, MKRN1, MNT, MRC2, MTHFR, MTPN, MXI1, MYO5B, MYT1L, NBL1, NCAM1, NCAN, NCOA7, NDST1, NEMP1, NF1, NFIB, NHEJ1, NHLH2, NID1, NOL4, NOVA1, NPR3, NR2C2, NSL1, NTN4, NTRK3, P4HA1, PABPC1, PABPC3, PANK2, PAQR7, PARP6, PAX2, PDP1, PDSS2, PELI2, PHF20, PHLPP2, PI4K2A, PI4KB, PIK3IP1, PIK3R1, PIKFYVE, PITPNA, PLA2G15, PLAGL2, PLEKHA2, POGZ, POU2F2, PPP1R12B, PPP2R3A, PPP2R5E, PRKCE, PRKCQ, PTAR1, PTCH1, PTCHD1, PTPRJ, QNG1, QTMAN, RAB5B, RAI14, RANBP10, RAP1B, RASSF1, RBM12, RBM33, RBM45, RC3H1, RC3H2, REEP3, REV3L, RFX5, RFX7, RFXAP, RNF44, RTN2, RUSC1, SAMD12, SASH1, SATB2, SCN1A, SCN3A, SCN4B, SDHC, SEMA3A, SERF2, SETD1A, SHANK2, SHANK3, SIN3B, SIPA1L3, SIRT1, SLC12A6, SLC17A9, SLC23A2, SLC24A3, SLC39A14, SLC5A7, SLC7A6, SLITRK1, SLITRK4, SMG1, SNCA, SNRNP27, SNX22, SNX30, SOX12, SPOP, SPRY4, SRCIN1, SRGAP1, SRPRB, SS18, SSR3, STAT3, STK35, SUSD6, SYN1, SYVN1, TAF4, TARDBP, TAX1BP3, TEAD1, TENM2, TIGD2, TIGD3, TLE4, TLL1, TMEM127, TMEM178A, TMEM229B, TMEM260, TNFAIP1, TNFSF12, TNRC6A, TRIM44, TRPS1, TSC1, TSPAN8, TSPYL5, TSPYL6, TTBK1, TTC9, TUB, TYRO3, UBTF, UNC45A, USP15, USP34, USP35, USP36, USP9X, VASH1, VBP1, VEGFA, VPS13D, WEE1, YWHAE, ZC3H4, ZFHX4, ZFYVE26, ZHX3, ZMYM3, ZNF618, ZNF646, ZNF706, ZNRF3

Column: 12864_2014_6378_MOESM7_ESM.xlsx-iithsa_40_targets-Target_gene
Genes (272): AAK1, ABCA1, ABR, ACTR3, ACVR1C, ADAMTS6, ADAT2, ADO, ADORA3, AGPAT5, ANKRD49, ANO9, ARHGAP21, ARK2N, ARMCX2, ATP9A, BCL2L2, BCL6, BMI1, BMP8B, BNIP2, BRCA1, BSDC1, BSN, C2orf68, C4orf46, CALM1, CASC3, CBL, CCDC71, CCNL2, CCPG1, CD28, CD2AP, CDK13, CDK14, CDK9, CDKL2, CELF2, CELSR2, CGN, CHD1, CHD2, CHD5, CHSY1, CLEC11A, COA7, COL11A1, COL15A1, COL4A1, COL7A1, CORO1C, CPEB2, CPEB4, CREB5, CSTF2, CTNNBIP1, CYRIB, CYSTM1, DAZAP2, DCLRE1B, DCUN1D3, DCX, DDX17, DDX19A, DDX19B, DDX3X, DIAPH2, DIO1, DNAJA4, DNAJC18, DNAJC21, DPYSL2, DPYSL5, DRAM1, EDEM3, EFCAB14, EIF1AD, EIF2S1, ELAVL2, ELF4, EPHA7, EPS15, ESR1, FAM168B, FAM193A, FBRS, FBXL19, FBXL5, FGF18, FLRT3, FRAT2, FRK, FSTL4, FZD7, GABRA4, GGA3, GNAO1, GOSR2, H3-3B, HAUS3, HELZ, HNF4A, HNRNPA3, HOXA7, HOXD13, HSPA2, IFT80, IGF1, IPO5, IRF2BP2, ITGA10, KAT6A, KCMF1, KCNC1, KCNJ10, KCNJ2, KCTD12, KDM6A, KDM7A, KDSR, KIAA1549, KIF21B, KLF4, KRT222, KY, LARP4B, LASP1, LIN28A, LNPK, LRRC40, LRRTM1, LSM12, MAF, MAN1A2, MAP1B, MAP3K7, MAPK1, MAT2A, MCF2, MED17, MEGF11, MEGF9, MET, MEX3B, MGAT4A, MGAT4B, MIPOL1, MOB3B, MREG, MSMO1, MYCBP, MZT1, NAA40, NALF2, NDUFA8, NFYB, NHS, NKX3-1, NLK, NQO1, NRIP1, NTNG2, NUAK2, NUP160, OPCML, OSBPL11, OTUD7B, PASK, PCNX1, PCYT1B, PDGFRA, PGAP1, PGM2L1, PGRMC2, PHF6, PIK3CD, PIKFYVE, PLA2G10, PLEKHB2, PLEKHG4, PPP1R17, PPP1R9B, PPP2R2B, PPP2R5A, PRELID3B, PRKCSH, PRKRA, PRXL2A, PSD3, PWWP2A, RAB31, RAP1GDS1, RASD1, REPS2, RGS6, RHOBTB1, RIMKLB, RIMS1, RIMS3, RIMS4, RIOK3, RLF, RMDN3, RNASE7, RPA1, RYBP, S100PBP, SASH1, SCAF8, SCD, SCN2A, SERPINE1, SET, SGCB, SH2D5, SH3TC2, SIRAL1, SKI, SLC16A12, SLC26A9, SLC31A1, SLC7A6, SMCO4, SMO, SNX9, SPIN1, SRGAP2, STIM2, STK17A, STK4, SUDS3, SULT1C2, SUPT16H, SUZ12, SZRD1, TBC1D12, TBL1X, TGFB3, TGM3, THAP2, THSD7B, TLK2, TMBIM1, TMC5, TMEM168, TMEM248, TMEM260, TMEM70, TMTC3, TNKS2, TNRC6B, TOP1, TRAPPC8, TRIB1, TRIM9, TSPYL5, UBA2, UNC13A, USP37, VPS13B, XPO4, XYLT1, YOD1, ZC3H12B, ZCCHC24, ZFAND6, ZFP91, ZMYM4, ZNF292, ZNF385B, ZNF618

Column: 12864_2014_6378_MOESM7_ESM.xlsx-iithsa_92_targets-Target_gene
Genes (291): ABHD2, ACAP2, ACSL3, ACVR2B, ADCY1, ADCYAP1, AEBP2, AFF1, AGO1, AJUBA, AKAP12, AMFR, ANKRD28, ANO6, APPL1, AQP2, AQP4, ARF4, ARFIP1, ARHGAP21, ARHGAP26, ARHGAP31, ARHGEF26, ARID3B, ATAD2B, ATP11A, ATP13A3, ATP2B4, ATP2C1, ATP8B4, BAHCC1, BCAP29, BCL2L2, BICRAL, BIVM, BRWD1, BTN3A2, BZW1, C18orf54, C1orf116, CALD1, CALM3, CASD1, CBL, CCND2, CCSER2, CD24, CD93, CDK6, CDR2L, CDV3, CELF2, CEMIP2, CEP112, CEP20, CERKL, CHIC1, CILK1, CKAP2, CLCN4, CLCN5, CLEC5A, CLK3, COMMD6, COQ2, CTBP2, CTSC, CUL5, CXCL11, DAZAP2, DCLK3, DCUN1D5, DEK, DENND1A, DGCR8, DGKI, DLX3, DNAJC9, DNAL1, DORIP1, DPP8, DYNC1LI2, E2F3, EDAR, EFR3A, EIF2S2, ELOB, EPB41L5, ERP44, EXD1, EXTL3, FAT3, FAXC, FBXO24, FBXO8, FGF7, FHIP1A, FOXK2, FOXN2, FOXP2, FUT9, FXR2, GALNT1, GALNT3, GDA, GNPNAT1, GOSR1, GPATCH8, GRPEL2, HBS1L, HELZ, HMGB1, HMGXB4, HNRNPA1, HOXA3, ICA1L, IL17RD, IPO5, IRF2, JAG1, JUN, KANSL1L, KDM4B, KDM6A, KDM7A, KLF13, L2HGDH, LIFR, LRRC4, LRRC59, LSM14A, MACROD2, MAN1A1, MAPK1IP1L, MAPT, MBTPS1, MCM9, MEGF11, MEGF9, METTL8, MEX3B, MGA, MGAT4A, MIB1, MLLT6, MNMIP1, MXD1, NADK2, NAMPT, NCAM1, NDUFAF3, NEUROD2, NFYB, NLK, NLN, NMNAT2, NPR3, NRIP1, NSRP1, NUMA1, NUMBL, ONECUT2, OPCML, OSTM1, OTUD5, PAFAH1B1, PAG1, PAQR7, PBRM1, PCGF3, PDCD6IP, PDIK1L, PDZRN3, PER3, PEX2, PGRMC2, PHACTR2, PIK3C2A, PKNOX1, PKP4, PPARGC1A, PPP1CB, PPP1R8, PPP2R1B, PRPF40A, PSEN1, PTAR1, PTPRT, PXMP4, RAB40B, RANBP2, RANBP3L, RB1CC1, RBFOX1, RBM12, RC3H1, REPIN1, RERG, RIC8B, RNF13, RNF185, RNF44, RPL15, RPRD1A, RSF1, RUNX1T1, SC5D, SDC2, SDCBP2, SENP5, SH3PXD2A, SH3TC2, SHE, SLA2, SLAIN2, SLC1A2, SLC24A4, SLC25A25, SLC25A42, SLC26A4, SLC2A4RG, SLC37A4, SLC4A8, SLC7A11, SMAD4, SMARCC1, SMCO4, SMG1, SNAP23, SNAP29, SNRPF, SORBS1, SOX11, SOX4, SOX5, SP2, SPIN3, SPTLC3, ST8SIA4, STK11, STK24, STXBP5L, TACC1, TBC1D15, TBL1XR1, TCF12, TDRD6, TFCP2, TGFBR2, TMEM106B, TMEM123, TMEM200B, TNRC6B, TPH2, TPRG1, TRAF6, TRAF7, TRIM13, TRIM67, TRIT1, TRPS1, TULP4, TXLNB, TYW5, UBE2D3, UBE2L3, UBFD1, UBN1, USP42, UTP15, UTY, VANGL1, VAPA, VCF1, WIPF1, WTIP, YARS1, YTHDF3, YWHAB, ZBTB34, ZFP28, ZFP3, ZIC1, ZNF217, ZNF230, ZNF26, ZNF280C, ZNF436, ZNF449, ZNF654, ZNRF3
